Gene lists read by software from the paper's tables and supplementary files (Rummagene). Names were converted to human gene symbols, whatever the organism studied; row order is not kept.

Genes (39): IFI30, NLRP3, MX1, IFI44, IFIH1, HERC5, RNASE4, IFIT2, DHX58, OASL, IRF9, MX2, STAT5A, OAS2, RNASE6, IRF3, IFNB1, IRF1, TRIM21, OAS1, RIGI, IFNA1, ISG15, IFI35, MSX1, IFITM1, RNASEL, EIF2AK2, IRF7, ATF4, STAT2, IFIT3, STAT1, IRF2, STAT3, CGAS, IFIT5, RSAD2, IFIT1
Column: Table_1.DOCX-0-Gene_Symbol
Caption: Click here for additional data file

Genes (52): IL17RC, IL15, IL6, CXCL11, CCR7, IL20RB, CXCL5, IL1RAPL2, CASP4, TNFSF13B, TNIP1, IL9, CCL11, CSF1, IL13RA2, CX3CL1, EGF, TNFSF18, SOCS2, CCL28, ADAM17, TNFSF10, CASP1, CCL5, TGFB2, CCL23, TNFSF4, CXCL14, CCL2, AREG, TNFAIP6, TIPE2, CCRL2, TNFAIP3, CCR5, VEGFA, CSF2, CXCL9, CCL3L1, CCL8, TGFBR3, CXCL12, CXCL10, IL1A, TRAF5, CCL20, BTC, IL27, CCL4, TNFRSF11B, CXCL2, S100A8
Column: Table_1.DOCX-1-Gene_Symbol
Caption: Click here for additional data file

Genes (20): ITGB2, VCAM1, VTN, ITGB5, SELP, CDH24, ITGA1, CADM4, LGALS9, CDHR4, CDH19, ITGA5, THBS1, EPCAM, ICAM1, SELL, FLRT2, RAE1, SELE, IBSP
Column: Table_1.DOCX-2-Gene_Symbol
Caption: Click here for additional data file

Genes (10): PTGES, PTGS2, PLA2G4A, DPEP1, PTGER4, ALOX5AP, PTGFRN, PTGIS, PTGIR, PTGER2
Column: Table_1.DOCX-3-Gene_Symbol
Caption: Click here for additional data file

Genes (15): PPARA, NFIA, NFKBIA, PGLYRP2, NFKB1, MYD88, TLR6, PIK3R5, TRAF3IP2, TLR2, ACOD1, NCOA1, TLR3, NFIB, TRAFD1
Column: Table_1.DOCX-4-Gene_Symbol
Caption: Click here for additional data file

Genes (26): C3, CFD, C5, SAA2, PLG, SOD2, MASP1, TFPI, C5AR1, PLAU, BPI, GZMH, NOS2, CFB, VWF, C1S, TFF1, DUOX1, NRROS, LYZ, BPIFA1, SELENON, CHI3L1, F9, C1R, PROC
Column: Table_1.DOCX-5-Gene_Symbol
Caption: Click here for additional data file

Paper: PMC5288346
